Gene lists read by software from the paper's tables and supplementary files (Rummagene). Names were converted to human gene symbols, whatever the organism studied; row order is not kept.

Genes (12): CKS1B, AURKA, CDCA8, TK1, CDCA5, TACC3, TRIP13, CDC20, RECQL4, RAD21, GAPDH, PUF60
Column: Table_1.XLSX-Sheet1-Name
Caption: were measured. The primers used for cloning the indicated promoter regions are listed in **Supplementary Table 1**  Primers for PCR and real-time PCR  Click here for additional data file

Paper: PMC7576680
